Source: Rummagene, which extracts columns of genes from supplementary tables. Genes are given as human symbols even where the study used another organism, and not in the table's order.

Genes (11): ARG1 CAV1 DUSP1 IRF6 JAM3 LGMN MUC1 PGLYRP2 PPARG TLR2 TLR9
Column: supplementary_material_bbae661.pdf-0-Gene_Symbol_1

Genes (15): ARG1 CCR7 CLEC4C CLEC4D CXCR3 EGR1 GAB1 HP IL18R1 JAM3 MAFB PIK3AP1 PROCR S100A12 TLR9
Column: supplementary_material_bbae661.pdf-0-Gene_Symbol_2

Paper: PMC11962595
